Paper: PMC10314290
Source: Rummagene, which extracts columns of genes from supplementary tables. Genes are given as human symbols even where the study used another organism, and not in the table's order.

Column: mmc2.xlsx-Sheet1-Primers_used_for_QRT-PCR_in_experiments
Genes (10): ADAM10, ADAM17, AREG, BTC, EGF, EGFR, EPGN, ERBB2, EREG, PIK3CA
